Paper: PMC12354836
Source: Rummagene, which extracts columns of genes from supplementary tables. Genes are given as human symbols even where the study used another organism, and not in the table's order.

Column: 41598_2025_15666_MOESM6_ESM.xlsx-Exp_1_Flag_vs_ADARB1-Unnamed_6
Genes (840): ABCC5, ABHD17A, ABI1, ABL1, ABR, ACAP3, ACIN1, ACOT8, ACOT9, ADGRL1, ADNP2, AEN, AFDN, AGPAT3, AGRN, AIRIM, AJUBA, AK3, AKT2, ALDH16A1, AMDHD2, AMFR, AMH, AMOTL2, ANKRD10, ANKRD11, ANKRD33B, ANKRD52, ANKZF1, AP2M1, AP5B1, APBA3, APOBEC3C, ARAP1, AREL1, ARF3, ARFGAP1, ARGLU1, ARHGAP1, ARHGAP35, ARHGDIA, ARHGEF12, ARID1A, ARID3B, ARID4B, ARL6IP4, ARMCX3, ARPC5L, ARRDC4, ASB6, ASH1L, ASXL1, ATAD3B, ATF3, ATF7IP, ATG13, ATN1, ATP13A1, ATP6V0C, ATRX, ATXN2, ATXN2L, ATXN7L3, AURKA, B3GALNT2, BAG3, BAHD1, BAX, BAZ1B, BAZ2A, BCAR1, BCL2L13, BCL2L2, BCR, BICD2, BOD1, BPNT1, BRD1, BRD2, BRD4, BSCL2, BSDC1, BTAF1, BUD13, BYSL, C11orf58, C1QL1, C21orf58, C2orf68, C5orf24, CACUL1, CAMTA2, CAND1, CANT1, CAPN15, CARS1, CASC3, CBX5, CBX6, CCAR1, CCDC137, CCDC142, CCDC93, CCDC97, CCND2, CCNL2, CD2BP2, CD46, CDC42BPB, CDIP1, CDK12, CDK16, CDT1, CELF1, CENATAC, CENPM, CEP170B, CEP89, CERS6, CGGBP1, CHAF1A, CHD2, CHD3, CHD8, CHFR, CHPF2, CHTF18, CIC, CLASRP, CLDN15, CLINT1, CLPB, CLPTM1L, CLTB, CNNM3, CNOT12, CNOT6, CNOT9, COG4, COMMD4, COPA, COPS3, CORO7, CPNE1, CPSF1, CPSF6, CPSF7, CRAMP1, CRCP, CREB5, CRK, CRKL, CSNK1D, CSNK1E, CSNK2A2, CSRNP1, CTBP1, CTDNEP1, CTDSP2, CTSA, CTTN, CWF19L1, CYFIP2, CYTH1, CYTH3, DAZAP1, DCAF16, DCAF5, DCP1A, DDA1, DDR1, DDRGK1, DDX17, DDX19B, DDX39A, DDX46, DDX52, DDX55, DEAF1, DERPC, DESI1, DFFA, DGCR8, DHFR, DHX34, DHX38, DIAPH3, DIDO1, DIPK1B, DLST, DMAP1, DMPK, DMWD, DNAAF5, DNAJB2, DNAJC11, DNAJC14, DNAJC5, DOT1L, DPF2, DPH2, DSN1, DUSP1, DUSP14, DUSP16, DUSP8, DYNC1LI2, ECHDC2, EDC4, EED, EEF1A2, EIF2AK2, EIF2S3, EIF3K, EIF4G1, ELAC2, ELL, ENSA, ENTR1, EP300, EP400, EPN1, ERC1, ERF, ETV7, EWSR1, EXOSC2, FAF1, FAM168A, FAM193A, FAM20B, FAM219A, FAM53C, FASN, FASTK, FASTKD4, FBN2, FBXO38, FBXW11, FBXW5, FCF1, FDPS, FDX2, FDXR, FEM1B, FGFR3, FJX1, FLNA, FLNB, FLNC, FNBP4, FOXC1, FOXJ3, FOXK1, FOXO3, FOXRED2, FUS, GABARAPL1, GABRE, GATAD2B, GATC, GATD1, GEMIN4, GFER, GGA1, GGT7, GIGYF1, GINS1, GINS3, GLS, GLUL, GLYR1, GM2A, GNAS, GNB4, GNL2, GNL3L, GNPTG, GOLGA3, GPATCH8, GPN2, GPR107, GPS2, GPSM1, GSE1, GSR, GTF2H3, GTF3C1, GTPBP1, GUCD1, GZF1, H2AZ2, HAPSTR1, HCFC1, HDAC10, HECTD1, HGS, HGSNAT, HIF1AN, HIP1, HIP1R, HMG20A, HNRNPDL, HNRNPL, HNRNPUL1, HOXB7, HP1BP3, HSPB8, IARS1, ICE1, IER2, IFI27L1, IGF2BP1, IGFBP7, IGHMBP2, ILF3, INIP, INPP5E, IP6K1, IPO9, IRAK1, IRF2BP2, IRF3, IRS2, JUN, KANSL1, KAT8, KCTD10, KDM2A, KDM5A, KDM6A, KDM6B, KIF18B, KIF1B, KIF5B, KIRREL1, KLF11, KLF12, KLF6, KLHDC3, KLHL42, KMT2B, KMT2D, KNTC1, KPNB1, LATS1, LENG8, LIG1, LMAN1, LMNB2, LRRC58, LRRC61, LSS, LTBP3, LTBR, LTN1, LTO1, LYRM2, LZTS2, LZTS3, MADD, MAFG, MAFK, MAGT1, MAML1, MAN1B1, MAN2A2, MAP1S, MAP2K2, MAP2K7, MAP3K7, MAPK1, MARCKS, MARK2, MARK3, MARK4, MARVELD1, MAST2, MATR3, MAU2, MAVS, MBD3, MBD6, MBOAT7, MCFD2, MCM4, MCM7, MCOLN3, MDM2, MDM4, MED13, MEF2A, MEF2D, MFN1, MGAT4B, MIB2, MICALL1, MIER1, MLLT1, MMGT1, MNT, MPHOSPH8, MRI1, MRPL20, MRTO4, MSI1, MSL1, MSL2, MTHFD1L, MTSS2, MUS81, MXD4, MXI1, MYBL2, MYO1C, NAA10, NAA25, NAA30, NAA60, NACC1, NAPB, NASP, NAXD, NCBP3, NCKAP5L, NCLN, NCR3LG1, NCS1, NDE1, NDOR1, NDUFB1, NDUFB8, NDUFC2, NECAP2, NECTIN2, NEMP1, NF2, NFAT5, NFATC2IP, NFIC, NISCH, NIT1, NKAPD1, NOL12, NOM1, NPDC1, NPLOC4, NSD1, NSMF, NUBP2, NUDT16L1, NUMA1, NUP155, NUP43, NUP58, NXF1, NXN, OGA, OGT, OPA3, ORAI2, ORC6, P4HB, PABPC4L, PACSIN2, PAICS, PARP6, PAXX, PCF11, PCMTD2, PCNT, PCSK1N, PDCD7, PDE12, PDPK1, PDRG1, PDZD8, PEBP1, PEX19, PEX26, PGAM5, PGAP6, PHAX, PHF1, PHIP, PHRF1, PI4K2A, PICALM, PIEZO1, PIK3C2A, PIP5K1A, PITX2, PKM, PLEC, PLEKHG2, PLXNA1, PLXNB2, PMAIP1, PMM1, PMM2, PNPO, POFUT2, POGZ, POLE, POLG, POLG2, POLH, POLR1D, POLR2H, POLR3D, POM121, PPFIA1, PPIA, PPM1D, PPP1R10, PPP1R15A, PPP1R15B, PPP1R18, PPP2R5C, PPP3R1, PPP6R2, PPRC1, PREB, PRKAB1, PRKAR2A, PRKCSH, PRKCZ, PROSER1, PROSER2, PRR11, PRR12, PRRC2B, PRRC2C, PSMD12, PSMD3, PSMG3, PTAR1, PTK2, PTOV1, PTPA, PUM2, PUS1, PWWP3A, RAB11FIP3, RAB1B, RAB35, RAB3GAP2, RACK1, RAD1, RAE1, RAN, RANBP2, RAVER1, RBAK, RBFOX2, RBM14, RBM15, RBM19, RBM33, RBM39, RBM5, RBSN, RECQL, REPIN1, RER1, RERE, REXO1, RFLNB, RFNG, RFWD3, RHBDD2, RHBDD3, RHBDL1, RHOBTB3, RHOT2, RING1, RITA1, RLIM, RNASEH2C, RNF115, RNF123, RNF185, RNF216, RNPS1, RPAIN, RPL10A, RPL22, RPL23A, RPL37, RPL37A, RPL7A, RPL7L1, RPRD1B, RPS13, RPS19, RPS27, RPS3A, RPS8, RRAGB, RRAGC, RRP12, RRP36, RSAD1, RSF1, RTKN, SALL3, SAMD11, SART3, SBF1, SCAF1, SCRIB, SDE2, SEC16A, SEC61A1, SELENOO, SELENOT, SELENOW, SENP3, SENP5, SERBP1, SERHL2, SERINC3, SERTAD2, SESN2, SETD1A, SETD1B, SETD5, SETD7, SF1, SH3BP4, SH3GLB2, SHKBP1, SKI, SKIC2, SLC1A3, SLC1A5, SLC20A1, SLC25A22, SLC25A23, SLC25A27, SLC25A3, SLC25A36, SLC25A39, SLC26A2, SLC35E1, SLC35E2B, SLC38A1, SLC3A2, SLC7A5, SMAD6, SMAD7, SMG5, SMPD4, SNAPC4, SNF8, SNRNP70, SNRPD3, SNX17, SOCS3, SOCS7, SON, SP1, SPAG9, SPC24, SPCS3, SPG7, SPTY2D1, SRCAP, SRPK1, SRRM2, SRRT, SRSF10, SRSF3, SSBP4, SSRP1, STEEP1, STK11, STK4, STK40, STX12, SUMO2, SURF4, SURF6, SV2A, SYK, SYNCRIP, SYNGAP1, TACO1, TAF15, TAF1D, TAF8, TAOK1, TAOK2, TARDBP, TBC1D10B, TCERG1, TEAD1, TENT2, TET3, TFDP1, TGOLN2, THOP1, THRA, TICRR, TJAP1, TLK2, TM9SF4, TMEM115, TMEM120B, TMEM164, TMEM63B, TMEM65, TMPO, TOB2, TOPBP1, TOR1AIP2, TP53I11, TP53I13, TPGS1, TRAFD1, TRAP1, TRIB3, TRIM41, TRIM65, TRIP6, TRIR, TRMT13, TRUB2, TSC2, TSC22D2, TSR2, TUBGCP6, TUFT1, TXLNA, TXNL4B, TYK2, TYMS, UBA1, UBALD1, UBAP1, UBAP2, UBE2D3, UBE2I, UBE2J2, UBE2O, UBE2R2, UBE3B, UBN1, UBQLN4, UBR2, UBR4, UBXN7, UCHL1, UCKL1, UHMK1, ULK1, UNKL, UPF3A, UQCR11, USP15, USP21, USP33, USP49, USP9X, VAMP2, VARS2, VAV2, VDAC2, VEZF1, VHL, VPS29, VPS37B, VPS4A, VPS51, WDR26, WDR5, WDR6, WDR90, WDTC1, WEE1, WNK1, WWTR1, XRCC2, XRCC3, XTBD1, YBX1, YIPF2, YKT6, YTHDF1, YY1, YY1AP1, ZACN, ZBTB18, ZBTB4, ZBTB7A, ZBTB7B, ZC3H18, ZC3H4, ZDHHC9, ZFAND2B, ZFAND5, ZFP36L1, ZFTA, ZFTRAF1, ZFX, ZFYVE27, ZIC5, ZMYND19, ZNF121, ZNF200, ZNF205, ZNF263, ZNF282, ZNF3, ZNF316, ZNF337, ZNF358, ZNF384, ZNF408, ZNF431, ZNF500, ZNF512, ZNF512B, ZNF513, ZNF529, ZNF574, ZNF587, ZNF589, ZNF598, ZNF621, ZNF644, ZNF655, ZNF707, ZNF718, ZNF738, ZNF770, ZNF776, ZNF789, ZSWIM8, ZSWIM9

Column: 41598_2025_15666_MOESM6_ESM.xlsx-Exp_2_Flag_vs_ADARB1-Gene_refGene
Genes (1437): AACS, ABCB6, ABCC5, ABCD4, ABL1, ACACA, ACADVL, ACAP3, ACIN1, ACOT9, ACTR1A, ACTR1B, ACVR1B, ADAP1, ADARB1, ADCK2, ADD1, ADGRL1, ADNP, ADNP2, AEN, AFDN, AFF4, AGAP3, AGAP6, AGFG1, AGK, AGPAT1, AGRN, AHNAK, AJUBA, AK3, AKIRIN1, AKR1A1, AKT2, ALG12, ALKBH5, AMDHD2, AMFR, AMH, AMMECR1L, AMOTL1, AMOTL2, AMPD2, ANAPC1, ANAPC2, ANKFY1, ANKRD10, ANKRD11, ANKRD13A, ANKRD33B, ANKRD40, ANKRD52, ANKRD54, AP1G1, AP2M1, AP3D1, AP5B1, APAF1, APOBEC3C, APPBP2, ARAP1, ARF3, ARFGAP1, ARGLU1, ARHGAP1, ARHGAP27, ARHGAP35, ARHGDIA, ARHGEF12, ARID1A, ARID4B, ARIH1, ARIH2, ARL6IP4, ARL8A, ARMC6, ARMCX3, ARPC5L, ASB6, ASH1L, ASPM, ASXL1, ATAD3B, ATF3, ATF7IP, ATG13, ATG4B, ATG4D, ATG9A, ATN1, ATP13A1, ATP2A2, ATP6V0A1, ATP6V0C, ATP6V0D1, ATP6V1B2, ATP8B2, ATXN2L, ATXN7L3, AZIN1, B4GALNT4, BAG3, BAHD1, BAIAP2L1, BAMBI, BAP1, BAX, BAZ1B, BAZ2A, BCAR1, BCL2L13, BCL2L2, BCLAF1, BCR, BDP1, BICD2, BICRA, BMS1, BNIP1, BPNT1, BRAT1, BRD1, BRD10, BRD2, BRD4, BRF1, BRF2, BRPF1, BRSK1, BSDC1, BTAF1, BTBD1, BTBD2, BUD23, C1QL1, C5orf24, C6orf62, C6orf89, C8orf33, CALCOCO1, CAMSAP2, CAMSAP3, CAMTA2, CAPN15, CARM1, CARS1, CASC3, CASKIN2, CASP8, CASTOR2, CBX5, CBX6, CCAR1, CCAR2, CCDC106, CCDC117, CCDC137, CCDC86, CCDC97, CCNB1IP1, CCND2, CCNK, CCNL1, CCNL2, CD2BP2, CDC25A, CDC42BPB, CDC42EP2, CDC45, CDH24, CDIP1, CDK11B, CDK12, CDK13, CDK16, CDK2AP2, CDKN1B, CDT1, CEBPZOS, CELF1, CENATAC, CENPB, CENPM, CEP104, CEP170B, CEP89, CFAP298, CGGBP1, CHAF1A, CHD2, CHD3, CHD8, CHEK1, CHERP, CHFR, CHPF2, CHTF18, CHTOP, CIC, CKB, CLASRP, CLCN7, CLINT1, CLP1, CLPB, CLPTM1L, CLTB, CMC2, CMSS1, CNN2, CNOT10, CNOT12, CNOT3, CNOT6, CNTROB, COASY, COG4, COMMD4, COMMD9, COMT, COPA, COPB1, COPS3, COQ8B, CPD, CPNE1, CPSF1, CPSF6, CPSF7, CRAMP1, CRBN, CRCP, CREB5, CREBBP, CRK, CRKL, CRTC2, CRY1, CSNK1A1, CSNK1D, CSNK1E, CSNK2A2, CSRNP1, CSTF1, CTBP1, CTDP1, CTDSP2, CTTN, CTU1, CTU2, CUL4A, CWF19L1, CYB5D1, CYFIP2, CYLD, CYTH3, DAZAP1, DBP, DCAF16, DCAF5, DCAF7, DCAF8, DCP1A, DCTN5, DCXR, DDA1, DDB2, DDIT4, DDR1, DDX17, DDX19A, DDX21, DDX23, DDX24, DDX39A, DDX41, DDX46, DDX5, DEDD, DEDD2, DEF8, DEGS1, DENND4B, DERPC, DESI1, DFFA, DGCR8, DGKD, DHFR, DHX15, DHX30, DHX34, DHX38, DHX9, DIAPH3, DIDO1, DIPK1B, DLST, DMAP1, DMPK, DMWD, DNAAF5, DNAJA3, DNAJB1, DNAJB2, DNAJC1, DNAJC21, DNAJC5, DNAJC8, DOT1L, DPCD, DPF2, DPH2, DPH5, DPH7, DPP9, DSG2, DSN1, DUS1L, DUSP1, DUSP16, DUSP8, DVL3, DXO, DYNC1LI2, DYRK1B, E2F4, EAF1, ECHDC2, ECSIT, EDC3, EDC4, EED, EEF1A2, EEF1D, EGLN2, EGR1, EHBP1L1, EIF2S3, EIF3K, EIF3L, EIF4EBP2, EIF4G1, EIF5, ELF4, ELL, ELOB, ELP5, ELP6, EMC8, EMD, EMP2, ENAH, ENO1, ENSA, ENTR1, ENTREP3, EP300, EP400, EPC1, EPHB4, EPM2AIP1, EPN1, EPS8L2, ERC1, ERCC3, ERF, ERGIC3, ESRRA, ETV3, EWSR1, EXOC3, EXOC7, EXOSC2, FAF1, FAHD1, FAM168A, FAM193A, FAM193B, FAM20B, FAM219A, FAM32A, FAM50A, FAM53C, FAM91A1, FANCC, FASN, FASTKD4, FBN2, FBRS, FBXL12, FBXL6, FBXO44, FBXO7, FBXW11, FBXW5, FCF1, FDPS, FDXR, FEM1B, FEN1, FGFR3, FJX1, FKBP5, FLCN, FLNA, FLNC, FLOT2, FLYWCH1, FNBP4, FNTA, FOXC1, FOXM1, FOXO1, FOXO3, FOXRED2, FUBP1, GABARAPL1, GARRE1, GATA2, GATAD2B, GATC, GATD1, GBF1, GDI1, GEMIN4, GET4, GFER, GGA1, GGA3, GGT7, GIGYF1, GINM1, GINS1, GIPC1, GLUL, GLYR1, GMCL1, GNA11, GNA12, GNAS, GNL2, GNL3L, GNPNAT1, GNPTG, GOLGA3, GOLGB1, GOLPH3, GOPC, GPATCH8, GPN2, GPR107, GPR157, GPS1, GPS2, GPSM1, GRK2, GRSF1, GSE1, GSK3B, GSR, GTF2E2, GTF2F2, GTF2H3, GTF3C1, GTF3C2, GTF3C4, GTPBP1, GTPBP3, GUCD1, GUF1, GUK1, GUSB, GZF1, H1-0, H2AZ2, HAPSTR1, HAUS5, HAUS6, HCFC1, HCN2, HDAC10, HDAC5, HDGFL2, HDLBP, HELZ, HGS, HIC2, HIF1AN, HINT1, HIRA, HIRIP3, HMGN2, HMGN4, HMGXB3, HMOX1, HNRNPA3, HNRNPAB, HNRNPDL, HNRNPL, HNRNPUL1, HOXB7, HP1BP3, HSP90AA1, HSPA13, HSPB8, HSPH1, IARS1, ICE1, ICMT, IER2, IER5, IGF2BP1, IGF2BP2, IGFBP2, IGFBP7, IGHMBP2, IKBKB, IL17RA, ILF3, ILRUN, ING4, INO80, INPP5E, INPPL1, INTS1, INTS3, IP6K1, IP6K2, IPO4, IPO5, IPO7, IPO9, IQCB1, IQGAP3, IREB2, IRF3, IRS2, ITM2C, ITSN2, IVNS1ABP, JAM3, JMJD6, JUN, JUND, KANK2, KANSL1, KAT2A, KAT6A, KAT8, KBTBD4, KCMF1, KCTD10, KCTD2, KDM2A, KDM5A, KDM5C, KDM6A, KDM6B, KEAP1, KHSRP, KIAA1191, KIAA2013, KIF18B, KIF3B, KIF5B, KIF7, KIFAP3, KIFC1, KIRREL1, KLC1, KLC3, KLC4, KLF11, KLF6, KLHDC3, KLHL11, KLHL42, KLHL5, KMT2A, KMT2B, KMT2D, KMT2E, KPNB1, KRT10, KTN1, LAMA5, LARP1, LARP4B, LASP1, LCOR, LEMD2, LENG8, LIG1, LIMA1, LIME1, LIN7C, LMAN1, LMF2, LMNB2, LPGAT1, LRPAP1, LRRC41, LRRC47, LRRC4B, LRRC59, LSS, LTAP1, LTBP3, LTBR, LTO1, LUC7L2, LYPLA2, LZTS2, LZTS3, MAD1L1, MADD, MAFG, MAFK, MAGT1, MALT1, MAML1, MAP1S, MAP2K2, MAP2K7, MAP3K7, MAP4, MAP7D1, MAPK8IP1, MAPK8IP2, MAPK8IP3, MAPKAP1, MARK2, MARK3, MARK4, MATCAP2, MAU2, MAVS, MBD1, MBD3, MBD6, MBOAT7, MCFD2, MCM3AP, MCM4, MCM7, MCRIP1, MDC1, MDM2, MED13, MED13L, MED14, MED21, MED22, MED26, MEF2D, MEN1, MEX3A, MFN1, MGME1, MIB2, MICALL1, MIDN, MIER1, MLLT1, MLLT6, MLX, MLXIP, MNT, MOGS, MON1B, MON2, MORC2, MORF4L2, MPP2, MPRIP, MRI1, MRPL2, MRPL45, MRPL47, MRPL49, MRPS18B, MRPS7, MRTFA, MRTO4, MSH6, MSL1, MSL2, MTA1, MTDH, MTF2, MTG2, MTHFD1L, MTSS2, MXD4, MXI1, MYBL2, MYDGF, MYH10, MYL6, MYO1C, MYO9B, MYPOP, N4BP2L2, NAA10, NAA15, NAA25, NAA60, NACC1, NACC2, NAF1, NASP, NAT10, NAT9, NAXD, NCAPD3, NCAPG, NCAPH2, NCKAP5L, NCLN, NCR3LG1, NCS1, NDE1, NDOR1, NDST1, NDUFB7, NDUFB8, NDUFS1, NECAP2, NECTIN2, NEMP1, NEURL4, NF2, NFATC2IP, NFE2L1, NFKB2, NFKBIB, NFKBIL1, NFX1, NGRN, NHLRC2, NHSL3, NISCH, NKIRAS2, NKRF, NME6, NMT1, NOL12, NOL6, NOL9, NOM1, NOP2, NOP58, NOP9, NOTCH1, NPDC1, NPEPL1, NPLOC4, NSA2, NSD1, NSF, NSMF, NSUN5, NTN1, NUDT16L1, NUDT19, NUFIP2, NUMA1, NUP155, NUP42, NUP43, NXF1, NXN, OAZ1, OAZ2, OGA, OGFR, OGT, ORC5, ORC6, OSGEP, OTUD4, OTUD5, P3H4, P4HB, PABPN1, PACRGL, PAF1, PAICS, PALLD, PAN2, PANK2, PAPOLA, PAQR3, PARD3, PARP6, PARVA, PATZ1, PCBP4, PCED1A, PCF11, PCGF3, PCNT, PCSK7, PDCD7, PDE12, PDPK1, PDRG1, PDXDC1, PDZD8, PER1, PES1, PEX14, PEX19, PEX5, PFAS, PFDN5, PFKP, PGAM5, PHAX, PHF1, PHF13, PHKG2, PHRF1, PHYKPL, PI4K2A, PI4KA, PI4KB, PICK1, PIDD1, PIEZO1, PIGG, PIGS, PIK3R4, PIP4K2B, PIP4K2C, PIP5K1A, PITPNA, PITPNB, PITPNM1, PKD1, PKM, PKMYT1, PLA2G12A, PLAGL2, PLD3, PLEC, PLEKHG2, PLEKHM2, PLXNA1, PLXNB2, PM20D2, PMAIP1, PMF1, PMM2, PNISR, POFUT1, POFUT2, POGK, POGZ, POLD1, POLE, POLH, POLQ, POLR1A, POLR1D, POLR1E, POLR2H, POLR3D, POM121, POM121C, PPCS, PPFIA1, PPIA, PPIG, PPP1R10, PPP1R12A, PPP1R15A, PPP1R15B, PPP1R18, PPP1R26, PPP1R37, PPP1R9B, PPP2R5B, PPP2R5C, PPP3R1, PPP4C, PPP4R3A, PPP6R1, PPP6R2, PPRC1, PPTC7, PRCC, PREB, PRKAB1, PRKAR2A, PRKCSH, PRMT5, PROSER1, PRPF38B, PRPF4, PRR11, PRR12, PRR14, PRRC2A, PRRC2B, PRRC2C, PSMB2, PSMD12, PSMD3, PSMD6, PSMD7, PSMG3, PSPH, PTBP2, PTGES3, PTK2, PTMA, PTOV1, PTPA, PTTG1IP, PUM1, PUM2, PURB, PUS1, PWWP3A, QKI, QSOX2, R3HCC1, RAB11FIP1, RAB11FIP3, RAB11FIP5, RAB12, RAB1B, RAB35, RABGGTB, RACK1, RAD1, RAD51AP1, RAE1, RALGDS, RAN, RANBP10, RANBP2, RANGAP1, RAP1GAP2, RASAL2, RAVER1, RBBP9, RBFOX2, RBL1, RBM14, RBM15, RBM15B, RBM23, RBM26, RBM3, RBM33, RBM38, RBM39, RBM5, RCC2, RECQL, REEP2, RELB, RELT, REPIN1, REPS1, RER1, REXO1, REXO4, RFC1, RFNG, RFWD3, RFX5, RFXAP, RGL2, RGL4, RHBDD3, RHBDF1, RHBDL1, RHOB, RHOBTB3, RHOT2, RIC8A, RIC8B, RING1, RIOK3, RIPOR1, RLIM, RMND5A, RNASEH1, RNASEH2C, RNF10, RNF111, RNF115, RNF121, RNF169, RNF185, RNF216, RNF4, RNF40, RNF44, RNPS1, ROCK1, RPE, RPL10A, RPL12, RPL13, RPL18, RPL22, RPL23, RPL37, RPL37A, RPL7L1, RPRD1B, RPRD2, RPS13, RPS15, RPS19, RPS3A, RPS6KB2, RPS8, RPSA, RPUSD1, RRAGC, RRM2B, RRP12, RRP1B, RRP36, RRS1, RSAD1, RSF1, RSRP1, RTL6, RUSF1, RUVBL2, SALL2, SALL3, SAMHD1, SAPCD2, SART3, SBF1, SBNO1, SCAF1, SCAF4, SCAF8, SCAMP4, SCAP, SCD, SCRIB, SDE2, SEC14L1, SEC16A, SEC61A1, SECISBP2, SELENON, SELENOO, SELENOT, SELENOW, SENP1, SENP6, SEPTIN2, SEPTIN8, SERBP1, SERHL2, SESN2, SETD1A, SETD1B, SETD2, SETD5, SF1, SF3B1, SFPQ, SFT2D1, SGPP1, SGSH, SGTA, SH2B1, SH3GLB2, SHB, SHC1, SHISA5, SHKBP1, SHROOM3, SHTN1, SIN3B, SINHCAF, SIPA1, SIRAL2, SIRT7, SKI, SKIC2, SLBP, SLC12A7, SLC1A3, SLC1A5, SLC20A2, SLC25A22, SLC25A23, SLC25A24, SLC25A25, SLC25A3, SLC25A39, SLC29A2, SLC2A4RG, SLC30A1, SLC31A1, SLC35A4, SLC35E1, SLC35E2B, SLC38A1, SLC3A2, SLC41A3, SLC5A10, SLC66A1, SLC7A5, SLC9A1, SLC9D1, SLMAP, SLU7, SMAD4, SMAD6, SMAD7, SMARCC1, SMC1A, SMG5, SMG7, SNAPC4, SNF8, SNRNP70, SNRPD3, SNX12, SNX17, SNX5, SOCS3, SOCS7, SON, SORBS3, SOX12, SP2, SPAG5, SPAG9, SPC24, SPCS3, SPEN, SPG7, SPHK1, SPNS1, SPPL2B, SPPL3, SPTY2D1, SQSTM1, SRC, SRCAP, SRF, SRP9, SRRM1, SRRM2, SRRT, SRSF1, SRSF3, SRSF5, SRSF8, SSBP4, SSRP1, STARD7, STAU1, STC2, STEEP1, STIP1, STK11, STK25, STK4, STK40, STRN3, STRN4, STX5, STX7, SUDS3, SUGP2, SUMO2, SUN1, SUN2, SUPT16H, SURF4, SURF6, SV2A, SYVN1, TACO1, TAF1C, TAF2, TAF7, TAOK1, TAOK2, TARBP2, TASOR, TATDN2, TBC1D10B, TBCE, TBL3, TBP, TCEA2, TCEAL1, TCERG1, TCF20, TCF3, TEAD1, TEAD4, TEF, TELO2, TENT2, TFDP1, TFE3, TFG, TFIP11, TGOLN2, THAP11, THAP4, THOC6, THOP1, THRA, TICRR, TIMM29, TJAP1, TKT, TLN1, TM9SF4, TMED2, TMEM184B, TMEM185B, TMEM214, TMEM219, TMEM245, TMEM259, TMPO, TMTC3, TMUB2, TNFAIP1, TNFRSF10D, TNFRSF12A, TNRC18, TNRC6A, TOB2, TOLLIP, TOMM40, TOP3A, TOPBP1, TOR1AIP2, TP53I13, TPM4, TRAF2, TRAF4, TRIM11, TRIM26, TRIM41, TRIM44, TRIM65, TRIP12, TRIP6, TRMT44, TRMU, TRO, TROAP, TRUB2, TSC2, TSC22D2, TSC22D4, TSEN54, TSLIG2, TSR2, TTC9C, TTF1, TUBB3, TUBGCP6, TUG1, TUT1, TWNK, TXLNA, TXN2, TXNL4B, TYK2, U2AF2, U2SURP, UAP1L1, UBA1, UBALD1, UBALD2, UBAP1, UBAP2, UBE2D3, UBE2H, UBE2I, UBE2L3, UBE2O, UBE2R2, UBE3B, UBL3, UBL4A, UBN1, UBR2, UBR4, UBR5, UBXN7, UCHL1, UCHL5, UCK1, UHMK1, UHRF2, ULK1, UNC119, UNKL, UPF1, UPF3A, UQCC1, URGCP, USE1, USP15, USP21, USP36, USP38, USP49, USP9X, UTP4, VAMP2, VARS1, VARS2, VCP, VDAC2, VEGFA, VHL, VIRMA, VPS11, VPS18, VPS37B, VPS45, VPS4A, VPS53, WAC, WAPL, WDR26, WDR45, WDR5, WDR55, WDR6, WDR73, WDR82, WDR90, WEE1, WIZ, WNK1, WRAP73, WWTR1, XBP1, XPO6, XPO7, XRCC2, XRCC3, XTBD1, YEATS2, YIPF2, YJEFN3, YJU2B, YKT6, YPEL3, YTHDF1, YTHDF3, YWHAG, YY1, ZACN, ZBTB40, ZBTB7A, ZBTB7B, ZC3H18, ZC3H4, ZC3H7B, ZC3HC1, ZCCHC3, ZDHHC9, ZFAND3, ZFAND5, ZFP36L2, ZFR, ZFTA, ZFTRAF1, ZFX, ZIC5, ZKSCAN8, ZMIZ2, ZMYM4, ZMYND19, ZNF121, ZNF134, ZNF148, ZNF180, ZNF200, ZNF205, ZNF263, ZNF274, ZNF281, ZNF282, ZNF3, ZNF304, ZNF316, ZNF331, ZNF33A, ZNF358, ZNF384, ZNF408, ZNF426, ZNF512B, ZNF513, ZNF529, ZNF574, ZNF580, ZNF584, ZNF587, ZNF592, ZNF598, ZNF621, ZNF644, ZNF655, ZNF7, ZNF706, ZNF721, ZNF738, ZNF740, ZNF746, ZNF768, ZNF776, ZNF787, ZNF789, ZNF829, ZSWIM8, ZXDC, ZZEF1
